Paper: PMC7806597
Gene lists read by software from the paper's tables and supplementary files (Rummagene). Names were converted to human gene symbols, whatever the organism studied; row order is not kept.

Column: 41598_2020_79651_MOESM1_ESM.docx-2-Early_Retinal
Caption: cells show strong co-expression of both ISL-1 and PAX6 at day 32 (Supplementary Fig. **S1**)  Supplementary Information
Genes (7): FGF19 LHX2 PAX6 RAX SFRP2 TUBB3 VSX2

Column: 41598_2020_79651_MOESM1_ESM.docx-2-RPE
Caption: cells show strong co-expression of both ISL-1 and PAX6 at day 32 (Supplementary Fig. **S1**)  Supplementary Information
Genes (5): BEST1 MITF RPE65 RRH TRPM3

Column: 41598_2020_79651_MOESM1_ESM.docx-2-RGC
Caption: cells show strong co-expression of both ISL-1 and PAX6 at day 32 (Supplementary Fig. **S1**)  Supplementary Information
Genes (22): ATOH7 BARHL2 CDH6 CHRNB3 CNTN2 EBF1 EBF3 FOXP2 GAP43 ISL1 LDB3 NEFL NEFM NTF3 POU4F2 PRPH RUNX1 SLC17A6 SNCG TBR1 TFAP2D TRHR

Column: 41598_2020_79651_MOESM1_ESM.docx-2-Horizontal
Caption: cells show strong co-expression of both ISL-1 and PAX6 at day 32 (Supplementary Fig. **S1**)  Supplementary Information
Genes (7): CHAT GAD1 NTRK1 ONECUT1 ONECUT2 ONECUT3 PROX1

Column: 41598_2020_79651_MOESM1_ESM.docx-2-Amacrine
Caption: cells show strong co-expression of both ISL-1 and PAX6 at day 32 (Supplementary Fig. **S1**)  Supplementary Information
Genes (7): ASCL1 C1QL2 CALB2 EPHA8 STX1A TACR1 TFAP2A

Column: 41598_2020_79651_MOESM1_ESM.docx-2-Photoreceptor
Caption: cells show strong co-expression of both ISL-1 and PAX6 at day 32 (Supplementary Fig. **S1**)  Supplementary Information
Genes (32): ABCA4 AIPL1 ARR3 CNGB1 CRX EPHA10 EYS GNAT1 GNAT2 GNGT1 GUCA1A GUCA1B KCNV2 LHX4 NR2E3 NRL OPN1SW PDC PDE6A PDE6C PDE6H PPEF2 RBP3 RCVRN RGR RHO ROM1 RPGRIP1 RXRG SAG THRB USH2A

Column: 41598_2020_79651_MOESM1_ESM.docx-2-Bipolar
Caption: cells show strong co-expression of both ISL-1 and PAX6 at day 32 (Supplementary Fig. **S1**)  Supplementary Information
Genes (6): CABP5 CAMK2B GRM6 KCNG4 PRKCA SCN3A

Column: 41598_2020_Article_79651.nxml--IHC_confirmation
Caption: subsequent replating of cells onto transwell membranes, early pigmentation could be seen by day **1**  A comparison of popular retinal differentiation protocols against our MG/FF combination protocol, showing the expression timeline of specific cell markers used to confirm the generation of general retinal organoids, retinal ganglion cells (RGCs), retinal pigmented epithelium (RPE) and photoreceptors (PR)PAX6LHX2VSX2RAXOPN1SW
Genes (18): CACNA1B CRX GFAP ISL1 LHX2 MITF NRL OPN1SW PAX6 POU4F2 RAX RBPMS RCVRN RHO RPE65 SOX2 TJP1 VSX2

Column: 41598_2020_Article_79651.nxml--References
Genes (16): ARR3 ATOH7 BEST1 CACNA1B CRX ISL1 LHX2 MITF NRL PAX6 POU4F2 RAX RCVRN RHOD RPE65 VSX2

Column: 41598_2020_Article_79651.nxml--Unnamed_7
Genes (5): LHX2 OPN1SW PAX6 RAX VSX2
